Gene lists read by software from the paper's tables and supplementary files (Rummagene). Names were converted to human gene symbols, whatever the organism studied; row order is not kept.

Genes (14): CNOT3 HES1 IRAK3 LRP10 MPPED2 OSTM1 PECAM1 PTPN6 RALGPS1 REPS1 RGS1 RORA SLC2A3 TBL1X
Column: mmc2.xls-Table_S2-Unnamed_44
Caption: in one experimental condition (relapse or remission) were higher or lower than the other (**Table S1**)  Document S2. Tables S1–S4

Genes (13): CD3G CDC7 GMDS HPGDS IL4 MAP2K4 MXRA7 PRKAR1A PRSS3 TGIF1 TIE1 TIMP1 UBE2E3
Column: mmc2.xls-Table_S2-Unnamed_45
Caption: in one experimental condition (relapse or remission) were higher or lower than the other (**Table S1**)  Document S2. Tables S1–S4

Genes (13): ANTKMT ATP6V0E2 DACH1 DLG1 DMXL1 ERAP1 MAP9 MAT2A NTAN1 PDLIM1 SH3BP5 TFPI ZNF395
Column: mmc2.xls-Table_S2-Unnamed_46
Caption: in one experimental condition (relapse or remission) were higher or lower than the other (**Table S1**)  Document S2. Tables S1–S4

Genes (13): ANXA4 ELF4 FMR1 GBP1 HBP1 IGFBP5 PAPOLG PRKD3 SPON1 TASP1 TNFRSF10B TWF1 UBE2D1
Column: mmc2.xls-Table_S2-Unnamed_47
Caption: in one experimental condition (relapse or remission) were higher or lower than the other (**Table S1**)  Document S2. Tables S1–S4

Genes (13): APOBEC3B BCOR CLEC2B CYP2E1 DMD E2F8 HERC2 KCNK1 NUFIP1 PRUNE2 SPAG16 TFDP1 WASL
Column: mmc2.xls-Table_S2-Unnamed_48
Caption: in one experimental condition (relapse or remission) were higher or lower than the other (**Table S1**)  Document S2. Tables S1–S4

Genes (13): BAG4 BRCA1 CSGALNACT1 DUSP6 LPGAT1 MYB OSBPL3 PTPN22 SLC30A5 SOCS5 SYNE1 TPBG TPM4
Column: mmc2.xls-Table_S2-Unnamed_49
Caption: in one experimental condition (relapse or remission) were higher or lower than the other (**Table S1**)  Document S2. Tables S1–S4

Genes (13): BRCA2 CFH EPCAM GRK5 JARID2 KCNK1 LAPTM5 MIS18BP1 RGS9 TIA1 TMEM106B TPM1 XPNPEP1
Column: mmc2.xls-Table_S2-Unnamed_50
Caption: in one experimental condition (relapse or remission) were higher or lower than the other (**Table S1**)  Document S2. Tables S1–S4

Genes (12): GBP1 GTF2H1 GYG2 IL4R KLHL4 NSUN6 PIK3R3 PTPN12 SMC2 TES TGFB1 ZBTB10
Column: mmc2.xls-Table_S2-Unnamed_51
Caption: in one experimental condition (relapse or remission) were higher or lower than the other (**Table S1**)  Document S2. Tables S1–S4

Genes (13): ALDOC ANOS1 FBXL7 GLT8D1 INSR KIF14 RBMX2 RFC5 SCAF11 SMYD2 TFPI UBL3 ZNF12
Column: mmc2.xls-Table_S2-Unnamed_52
Caption: in one experimental condition (relapse or remission) were higher or lower than the other (**Table S1**)  Document S2. Tables S1–S4

Genes (13): ABCA1 ANKRD12 ANKRD28 BAMBI BLNK DEPTOR FEN1 LRRC37A2 MDFIC MICAL2 OAS2 PXDN SUPT3H
Column: mmc2.xls-Table_S2-Unnamed_53
Caption: in one experimental condition (relapse or remission) were higher or lower than the other (**Table S1**)  Document S2. Tables S1–S4

Genes (13): ARID5B CD59 CDC42EP3 CEL DACH1 DDIT4 FKBP5 JADE3 SCAI SPAG1 ST18 TRAPPC11 VEGFC
Column: mmc2.xls-Table_S2-Unnamed_54
Caption: in one experimental condition (relapse or remission) were higher or lower than the other (**Table S1**)  Document S2. Tables S1–S4

Genes (13): AKR1C3 BUB1B CRY1 KLHL7 MAF MS4A6A SIAH1 SIPA1L1 SYCP2 TCF4 TRMT13 TXK WASF1
Column: mmc2.xls-Table_S2-Unnamed_55
Caption: in one experimental condition (relapse or remission) were higher or lower than the other (**Table S1**)  Document S2. Tables S1–S4

Genes (12): CYFIP1 LEPROT PLCL1 PMP22 POMZP3 PPP1R15A RPRD1A RUFY3 SAR1A SESN1 TSPYL5 VANGL1
Column: mmc2.xls-Table_S2-Unnamed_56
Caption: in one experimental condition (relapse or remission) were higher or lower than the other (**Table S1**)  Document S2. Tables S1–S4

Genes (13): CD300A GIMAP6 H1-2 IGF1R LOC728392 NEK1 NKX3-2 SETD6 SLC18A2 SYK TDP2 TMPO VCAN
Column: mmc2.xls-Table_S2-Unnamed_57
Caption: in one experimental condition (relapse or remission) were higher or lower than the other (**Table S1**)  Document S2. Tables S1–S4

Genes (12): ADAMTS1 ANXA4 DNM1 GRAMD4 HMGCR ITGA1 KRIT1 ODC1 PNISR TSPAN6 TST TUSC3
Column: mmc2.xls-Table_S2-Unnamed_58
Caption: in one experimental condition (relapse or remission) were higher or lower than the other (**Table S1**)  Document S2. Tables S1–S4

Genes (12): CITED2 EGR1 ENPEP LDLRAD4 NEK7 NUDT11 PARP8 PLS3 POLI PTPN2 SH3BP4 VAMP1
Column: mmc2.xls-Table_S2-Unnamed_59
Caption: in one experimental condition (relapse or remission) were higher or lower than the other (**Table S1**)  Document S2. Tables S1–S4

Genes (12): CD44 CD69 CDK13 CTPS1 GOLGA8A IFIH1 MAN1A1 MYOM2 NOTCH1 PEBP1 RPL39L SRSF6
Column: mmc2.xls-Table_S2-Unnamed_60
Caption: in one experimental condition (relapse or remission) were higher or lower than the other (**Table S1**)  Document S2. Tables S1–S4

Genes (10): ADGRE2 CSTF2T DHFR GLRX2 H3C2 PLPP1 SHISAL1 SIRPG TPM2 TRAK2
Column: mmc2.xls-Table_S2-Unnamed_61
Caption: in one experimental condition (relapse or remission) were higher or lower than the other (**Table S1**)  Document S2. Tables S1–S4

Genes (8): BEX1 CD8A CD96 HIBCH KIF4A PLK2 RIPOR2 SECISBP2L
Column: mmc2.xls-Table_S2-Unnamed_62
Caption: in one experimental condition (relapse or remission) were higher or lower than the other (**Table S1**)  Document S2. Tables S1–S4

Genes (11): B4GALT5 DUSP7 GNA15 IL32 LRRC1 LYSET OIP5 PBX3 SLC38A1 SYNC TPO
Column: mmc2.xls-Table_S2-Unnamed_63
Caption: in one experimental condition (relapse or remission) were higher or lower than the other (**Table S1**)  Document S2. Tables S1–S4

Genes (10): BAZ2B CCR9 DAAM1 GYPC NAIP NRIP3 PPM1H SOCS2 SRSF10 YWHAE
Column: mmc2.xls-Table_S2-Unnamed_64
Caption: in one experimental condition (relapse or remission) were higher or lower than the other (**Table S1**)  Document S2. Tables S1–S4

Genes (9): H2AC8 IMPA2 INTS6 NIF3L1 PDCD2 PIGF PNMA2 PROM1 ZEB1
Column: mmc2.xls-Table_S2-Unnamed_65
Caption: in one experimental condition (relapse or remission) were higher or lower than the other (**Table S1**)  Document S2. Tables S1–S4

Genes (9): ARHGEF12 CREG1 GUCY1A1 MTHFD2L NPDC1 PRF1 SDHAF3 SRGN TARP
Column: mmc2.xls-Table_S2-Unnamed_66
Caption: in one experimental condition (relapse or remission) were higher or lower than the other (**Table S1**)  Document S2. Tables S1–S4

Genes (9): ARPP19 CERS6 H2BC9 LIPC MAST4 NMT2 SLC25A37 YME1L1 ZNF711
Column: mmc2.xls-Table_S2-Unnamed_67
Caption: in one experimental condition (relapse or remission) were higher or lower than the other (**Table S1**)  Document S2. Tables S1–S4

Genes (8): ADGRB2 ARMCX1 DPYD H2AJ LMNA NFYA PBK SNX1
Column: mmc2.xls-Table_S2-Unnamed_68
Caption: in one experimental condition (relapse or remission) were higher or lower than the other (**Table S1**)  Document S2. Tables S1–S4

Genes (9): ATM CAPG GPD2 NCAPG PAX6 PPP2CB SQLE SRY TNFSF4
Column: mmc2.xls-Table_S2-Unnamed_69
Caption: in one experimental condition (relapse or remission) were higher or lower than the other (**Table S1**)  Document S2. Tables S1–S4

Genes (8): H2AC17 HELLS LRIG1 MNDA PAFAH1B1 RIDA SERPING1 STXBP2
Column: mmc2.xls-Table_S2-Unnamed_70
Caption: in one experimental condition (relapse or remission) were higher or lower than the other (**Table S1**)  Document S2. Tables S1–S4

Genes (8): ALDH5A1 CYTIP EOGT GAS2 HBD IL7R IQGAP2 PIGA
Column: mmc2.xls-Table_S2-Unnamed_71
Caption: in one experimental condition (relapse or remission) were higher or lower than the other (**Table S1**)  Document S2. Tables S1–S4

Genes (8): ADD3 AUTS2 EID1 EMP1 GYG2 JUND SOBP SRD5A1
Column: mmc2.xls-Table_S2-Unnamed_72
Caption: in one experimental condition (relapse or remission) were higher or lower than the other (**Table S1**)  Document S2. Tables S1–S4

Genes (8): ARL4A CEBPG CLEC4A MTF2 MYO5C PRDX2 PUS7 SCAF4
Column: mmc2.xls-Table_S2-Unnamed_73
Caption: in one experimental condition (relapse or remission) were higher or lower than the other (**Table S1**)  Document S2. Tables S1–S4

Genes (8): APIP ARHGAP12 HEXIM1 IFI44L MCFD2 PFAS RIMS3 TUBB6
Column: mmc2.xls-Table_S2-Unnamed_74
Caption: in one experimental condition (relapse or remission) were higher or lower than the other (**Table S1**)  Document S2. Tables S1–S4

Genes (8): CCND2 DGKA FANCL FLRT3 HPCAL1 NR4A2 OAS1 SPC25
Column: mmc2.xls-Table_S2-Unnamed_75
Caption: in one experimental condition (relapse or remission) were higher or lower than the other (**Table S1**)  Document S2. Tables S1–S4

Genes (8): AURKB CCSER2 CTSG DSG2 KLHL9 PPP1R14B PTEN YPEL5
Column: mmc2.xls-Table_S2-Unnamed_76
Caption: in one experimental condition (relapse or remission) were higher or lower than the other (**Table S1**)  Document S2. Tables S1–S4

Genes (8): CCNE1 CHRNA9 DCUN1D4 DNMT3B ERAP2 HLA-DMB KIF11 VPS37B
Column: mmc2.xls-Table_S2-Unnamed_77
Caption: in one experimental condition (relapse or remission) were higher or lower than the other (**Table S1**)  Document S2. Tables S1–S4

Genes (8): C6orf62 CDH2 FCMR KIF15 PCSK5 PDGFA SEC14L1 TMA16
Column: mmc2.xls-Table_S2-Unnamed_78
Caption: in one experimental condition (relapse or remission) were higher or lower than the other (**Table S1**)  Document S2. Tables S1–S4

Genes (8): BTN3A2 FHIT FOS HTATIP2 NUP37 PAQR3 PPP1R2 TULP4
Column: mmc2.xls-Table_S2-Unnamed_79
Caption: in one experimental condition (relapse or remission) were higher or lower than the other (**Table S1**)  Document S2. Tables S1–S4

Genes (8): CPPED1 DERA ELK3 F2R FECH IL27RA MT1X ZC3H14
Column: mmc2.xls-Table_S2-Unnamed_80
Caption: in one experimental condition (relapse or remission) were higher or lower than the other (**Table S1**)  Document S2. Tables S1–S4

Genes (8): ANXA5 BTN3A3 CEP68 HSF2 MGLL PTPRE RRM2 SLC1A4
Column: mmc2.xls-Table_S2-Unnamed_81
Caption: in one experimental condition (relapse or remission) were higher or lower than the other (**Table S1**)  Document S2. Tables S1–S4

Genes (6): CD38 ETFA FASTKD1 ICAM2 NCF4 SLC25A24
Column: mmc2.xls-Table_S2-Unnamed_82
Caption: in one experimental condition (relapse or remission) were higher or lower than the other (**Table S1**)  Document S2. Tables S1–S4

Genes (7): FAT1 FNDC3B FZD2 MYT1L PAICS SACS ZFTA
Column: mmc2.xls-Table_S2-Unnamed_83
Caption: in one experimental condition (relapse or remission) were higher or lower than the other (**Table S1**)  Document S2. Tables S1–S4

Genes (7): APLP2 CCNE2 F8 GOLGA8N PRMT7 RSBN1 RYBP
Column: mmc2.xls-Table_S2-Unnamed_84
Caption: in one experimental condition (relapse or remission) were higher or lower than the other (**Table S1**)  Document S2. Tables S1–S4

Genes (6): HMGN5 HNRNPH1 LPAR6 PPP2R5C SMPDL3A ZKSCAN7
Column: mmc2.xls-Table_S2-Unnamed_85
Caption: in one experimental condition (relapse or remission) were higher or lower than the other (**Table S1**)  Document S2. Tables S1–S4

Genes (6): ATP6V1C1 DAPK1 EPHB6 FOSB NAGA YES1
Column: mmc2.xls-Table_S2-Unnamed_86
Caption: in one experimental condition (relapse or remission) were higher or lower than the other (**Table S1**)  Document S2. Tables S1–S4

Genes (5): MRM2 NCAPG2 NUP98 TBL1XR1 TRAF3IP3
Column: mmc2.xls-Table_S2-Unnamed_87
Caption: in one experimental condition (relapse or remission) were higher or lower than the other (**Table S1**)  Document S2. Tables S1–S4

Genes (6): CENPN CNOT6 HSDL2 KLHL7 MAP7 SOCS6
Column: mmc2.xls-Table_S2-Unnamed_88
Caption: in one experimental condition (relapse or remission) were higher or lower than the other (**Table S1**)  Document S2. Tables S1–S4

Genes (6): ALDH1A2 FBXO5 H2BC21 MARCKS MTMR1 SQLE
Column: mmc2.xls-Table_S2-Unnamed_89
Caption: in one experimental condition (relapse or remission) were higher or lower than the other (**Table S1**)  Document S2. Tables S1–S4

Genes (6): ACSL1 AKAP9 ASF1A GPSM2 MACROH2A1 NT5DC2
Column: mmc2.xls-Table_S2-Unnamed_90
Caption: in one experimental condition (relapse or remission) were higher or lower than the other (**Table S1**)  Document S2. Tables S1–S4

Genes (6): DAB2 H2AC6 MCM10 PLCL2 SYNCRIP ZNF45
Column: mmc2.xls-Table_S2-Unnamed_91
Caption: in one experimental condition (relapse or remission) were higher or lower than the other (**Table S1**)  Document S2. Tables S1–S4

Genes (6): DENND5A GAB2 ISOC1 MTX2 SAMHD1 TNS1
Column: mmc2.xls-Table_S2-Unnamed_92
Caption: in one experimental condition (relapse or remission) were higher or lower than the other (**Table S1**)  Document S2. Tables S1–S4

Genes (5): ANXA1 BAG2 DHCR24 DIAPH2 LILRA1
Column: mmc2.xls-Table_S2-Unnamed_93
Caption: in one experimental condition (relapse or remission) were higher or lower than the other (**Table S1**)  Document S2. Tables S1–S4

Genes (6): CTSB MRPS28 RGS2 SELPLG SERPINB2 TLE1
Column: mmc2.xls-Table_S2-Unnamed_94
Caption: in one experimental condition (relapse or remission) were higher or lower than the other (**Table S1**)  Document S2. Tables S1–S4

Genes (6): CETN3 KCTD12 NUDT21 PELI1 SLAMF1 SPTBN1
Column: mmc2.xls-Table_S2-Unnamed_95
Caption: in one experimental condition (relapse or remission) were higher or lower than the other (**Table S1**)  Document S2. Tables S1–S4

Genes (6): CD58 FRMD4B JUNB NDC1 SLC30A1 WT1
Column: mmc2.xls-Table_S2-Unnamed_96
Caption: in one experimental condition (relapse or remission) were higher or lower than the other (**Table S1**)  Document S2. Tables S1–S4

Genes (6): DARS1 KIT NDC80 PDZD8 PLA2G7 SYNE2
Column: mmc2.xls-Table_S2-Unnamed_97
Caption: in one experimental condition (relapse or remission) were higher or lower than the other (**Table S1**)  Document S2. Tables S1–S4

Genes (5): ARL4C CYBB IL1A TERF2 TRMT11
Column: mmc2.xls-Table_S2-Unnamed_98
Caption: in one experimental condition (relapse or remission) were higher or lower than the other (**Table S1**)  Document S2. Tables S1–S4

Genes (5): FXN LY96 MTO1 RETREG1 SLC14A1
Column: mmc2.xls-Table_S2-Unnamed_99
Caption: in one experimental condition (relapse or remission) were higher or lower than the other (**Table S1**)  Document S2. Tables S1–S4

Genes (5): DLG1 FNBP1L IDS IL1R1 SLC35A5
Column: mmc2.xls-Table_S2-Unnamed_100
Caption: in one experimental condition (relapse or remission) were higher or lower than the other (**Table S1**)  Document S2. Tables S1–S4

Genes (5): CA1 CD1A LYZ PLAAT3 SAMSN1
Column: mmc2.xls-Table_S2-Unnamed_101
Caption: in one experimental condition (relapse or remission) were higher or lower than the other (**Table S1**)  Document S2. Tables S1–S4

Genes (5): ADCY7 CLIC4 LST1 TLK1 ZBTB20
Column: mmc2.xls-Table_S2-Unnamed_102
Caption: in one experimental condition (relapse or remission) were higher or lower than the other (**Table S1**)  Document S2. Tables S1–S4

Paper: PMC6023839 (part 2 of 2)
